Gene lists read by software from the paper's tables and supplementary files (Rummagene). Names were converted to human gene symbols, whatever the organism studied; row order is not kept.

Genes (163): UBTFL1, PMPCB, MYO7A, ITPRID1, KIR2DS5, ANP32B, CREB3L1, TARP, PCDHGA8, CHST15, OR2W3, OR52N1, PDE4DIP, CTAGE15, KRT38, MTCH2, IFNK, PIGY, OR13C2, SLC46A1, MUC3A, SPTLC1, MLKL, ZNF474, ZNF705G, CIMIP2B, ZNF519, NBPF10, MUC4, MKI67, POTEJ, CLDN16, AGAP6, PSPH, PRPS1L1, SCRN3, RETNLB, CDC27, FOXL2NB, ZNF101, GOLGA6L2, ALG1L2, OR11H2, SUPT20HL1, NLRC3, SPATA31C2, OR4C3, GXYLT1, GGN, ITPR2, NHSL2, HDGFL2, ZNF852, PADI6, HNRNPCL2, OR2B11, SLC41A3, NUP58, FAM111B, SIGLEC12, IGFN1, PABPC3, ITIH5, OR51B5, DDIT4L, CYFIP2, KIR3DS1, C17orf100, ANKRD36C, TPSD1, ACOT4, KIR2DS3, PSG7, MDP1, OR8G5, CD24, NEBL, DNAJC28, OR9K2, CCDC191, SLC25A5, CEACAM20, GRP, GPATCH4, ZNF283, RPL19, SPMIP2, ZNF728, HERC2, USP17L7, FAM186B, ZNF3, MMP1, MUC12, OR4L1, OR8I2, GPSM1, NOP16, KCNMB3, CPNE1, CCR5, SIGLEC5, HELB, PBOV1, DHDH, OR52B4, KRTAP7-1, ZNF233, NCAM1, SPATA4, TEX13A, CELA1, ZNF681, KIAA0040, GOLGA8H, OR51G1, PLEKHA2, PABPC1, C12orf60, SYTL4, MINAR1, C1GALT1C1L, KIR2DL5A, SENP3, ZNF888, ANAPC1, OR2T4, RBMX, CNN2, COL6A5, HS6ST1, KIR2DS1, PLK5, OR2C1, RECQL4, FBXL22, GJB4, BCO1, OR7G3, ZNF717, PSG8, ABCA10, SPATA31F3, OR52A1, ZNF107, ANKRD36B, MUC20, TIGD6, OR2T35, MAMDC4, KMT2C, PKD1L2, PRKD3, SLC38A3, PRSS48, SCAF8, NRP2, SLC37A4, NOD2, ATRNL1, OR5M10, OR5M1, TAS2R43
Column: pone.0167581.s005.xlsx-24_Caucasian_controls-Unnamed_6
Caption: with these from 24 Caucasian BRCAx cases we identified previously by exome sequencing [17, **S5 Table**]  Coding change variants in Caucasian familial breast cancer.(XLSX)  Click here for additional data file

Genes (104): NEBL, ZNF283, WNK1, PROCR, DCHS2, PCDHB6, CYFIP2, ZNF891, ZNF474, OR13C2, C17orf100, CCDC7, SLC38A10, FSIP2, SPATA4, NRP2, ANKLE1, IQSEC1, GRTP1, PDE4DIP, RBMX, ZNF761, PABPC3, POTEJ, CEACAM20, CTBP2, PADI6, GOLGA6L2, DDIT4L, NAT10, VPS35L, ABCA10, ALG1L2, OR52A1, NCR3LG1, COL6A5, PRR14L, CHST15, OR9K2, CELA1, PRSS48, PLEKHA2, OR5D16, CEACAM18, SCRN3, TAS2R19, HDGFL2, ATP10B, OR7G3, TPSD1, OR52I2, SLC15A5, OR2T35, NBPF10, OR4L1, ZNF717, FAM90A1, RECQL4, TIGD6, ATRNL1, CRYBG2, PIGN, ZNF681, NCAM1, NLRC3, DNAJC28, GXYLT1, RETNLB, SMC1A, OR2V2, PKD1L2, RBM6, SLC46A1, SIGLEC12, GRIP1, OR2B11, PTPRQ, GPATCH4, WDR87, AGAP6, SUMF2, OR52B4, ANKRD36B, ARMCX4, KRT38, GRIA3, SMIM13, PITRM1, MOSMO, ITIH5, MYO7A, OR52M1, OR5M1, FAM151A, MYCT1, NBPF9, PCDHGA8, CREB3L1, IDNK, PHIP, TCEAL6, BCLAF3, PSPH, OR4C3
Column: pone.0167581.s003.xlsx-Egyptian-specific-Unnamed_8
Caption: filtered against the 1,422 Egyptian-specific normal variant data derived from Egyptian genome study [21, **S3 Table**]  Egyptian-specific normal variants.(XLSX)  Click here for additional data file

Genes (15): BRIP1, GPR83, CDH1, CDH3, MRE11, RAD50, ATM, BARD1, CHEK2, TP53, PTEN, NBN, RAD51C, STK11, RAD51D
Column: pone.0167581.s001.xlsx-Sheet1-S1_Table_Variants_in_other_predisposition_genes_for_familial_breast_cancer
Caption: or deleterious by a single program and classified as unknown, untested, non-pathogenic by ClinVar (**S1 Table**)  Variants in other predisposition genes in familial breast cancer.(XLSX)  Click here for additional data file

Genes (248): DNAH17, MUC3A, SANBR, ARHGDIA, CYFIP2, OR52B4, LILRA2, CFAP58, OR5M10, OR13C2, NOM1, SPATA31A1, GSTO1, ZNF717, GPR142, PSG8, OR2B11, SPATA31C1, OCIAD2, SPATA31F3, SCRN3, KIAA1755, AGAP6, PRSS48, SPZ1, PSPH, SLC46A1, TTC6, NLRC3, SLC37A4, PRR14L, CELA1, PRPS1L1, HTR3E, ATG101, PSMD6, MUC4, PAAF1, ZNF705G, KCTD18, NOP16, WNK1, TAS2R43, KRTAP21-3, CSNK2A3, DCDC2C, TMEM178B, CBY3, SMC1A, FCRL2, WDR64, CEACAM20, TEX13A, KRT4, FCN3, KCNMB3, OR52A1, PCDHGA9, GPSM1, NBPF10, PKD1L2, CTBP2, SLC41A3, GOLGA6L2, ZNF80, SLC38A10, PITRM1, COL6A5, CD36, PHIP, PCDHGA8, MYRFL, DNAJC28, ABCA10, CCDC7, ZNF283, SRRM3, SPATA31C2, BDP1, ZNF736, SLC2A7, FAM111B, POTEJ, KLK10, OR2T4, ZNF750, TENM4, OR2W3, SIGIRR, PRKD3, OR2T11, LPL, TRDN, MUC12, GJA10, NKRF, SRRM5, TIPIN, ANKRD36B, OR11H2, FSIP2, CDC27, SBK3, RECQL4, KRTAP29-1, SPINK2, CIMIP2B, CPB2, SUPT20HL1, OR4L1, KRTAP7-1, RBM6, GARIN2, GRIP1, PSG7, SIRPB1, TEX15, SLC38A3, CPNE1, TPSD1, SMIM13, SYTL2, ABCA5, ZSWIM2, KRTAP4-6, PACRGL, CHST15, ALG1L2, C12orf60, CBARP, OR2T35, IGFN1, SLC11A2, CFAP47, ZNF266, ERVV-1, LBP, LFNG, RAD9B, FHIP2B, ZNF233, LRTM3, MYO7A, ANP32B, MKRN2OS, IQSEC1, ITIH5, SPDYE5, SMR3A, MEI4, OR52M1, ZNF37A, PDIA2, ZNF844, MYCT1, CSTPP1, RRM2B, BMP2K, RBMX, ZNF286A, OR8I2, PABPC3, CRYBG2, SLC25A5, VPS35L, CRYBG3, TAS2R19, RETNLB, NEBL, TBXA2R, TCEAL6, TMPRSS3, OR5B3, DCHS2, PCDHGA4, TRAPPC6A, OR1D5, ZNF28, GPATCH4, OR9K2, ASB14, CFAP74, DDIT4L, HDGFL2, FAM90A1, ZNF3, GXYLT1, SLC30A8, AP5B1, PLEKHD1, PRB3, TMPRSS15, ATRNL1, CFAP46, RNF213, CCDC191, NOP58, PRDM15, HELB, MUC20, ZNF226, TMEM265, FAM111A, HNRNPCL2, CLDN16, CBLC, GPR17, SETSIP, LRCOL1, FAM151A, ANKDD1B, SIGLEC12, RGSL1, PRSS3, TTC24, OR7G3, GJB4, TARP, PDE2A, ENTPD3, ANKRD36C, SUN5, PRNP, GOLGA8H, CTAGE15, CREB3L1, PDE4DIP, LSR, SSH2, TGFBR3L, FLG, C17orf100, GRIA3, SERTAD4, NPIPB11, ZNF474, ANTXRL, MOSMO, P2RX6, CD24, OR5M1, TIGD6, ANKLE1, TMEM191C, ZNF691, PIGM, GRTP1, ADAM33
Column: pone.0167581.s004.xlsx-Sheet1-Unnamed_32
Caption: From the remaining variants, we identified 421 rare, coding-change variants in the five families (**S4 Table**)  Coding-change variants in Egyptian familial breast cancer.(XLSX)  Click here for additional data file

Paper: PMC5226826
